Paper: PMC11627039
Source: Rummagene, which extracts columns of genes from supplementary tables. Genes are given as human symbols even where the study used another organism, and not in the table's order.

Column: fnut-11-1505357.nxml-Table_2-Gene
Genes (12): ERG28 SREBF1 SCD FAS APOC3 ELOVL6 PNPLA2 MTTP GPX4 SLC5A8 PLA2G3 APOA4
